Paper: PMC12797648
Source: Rummagene, which extracts columns of genes from supplementary tables. Genes are given as human symbols even where the study used another organism, and not in the table's order.

Column: 12885_2025_Article_15265.nxml-Table_1-Gene_Homo
Genes (9): CAPZA1, CEBPD, COX7A1, FAM43A, GAPDH, GPC1, MTDH, NUDCD1, PLK3
